Paper: PMC11903659
Source: Rummagene, which extracts columns of genes from supplementary tables. Genes are given as human symbols even where the study used another organism, and not in the table's order.

Column: 41420_2025_2385_MOESM3_ESM.docx-0-ANTIBODIES
Genes (5): TRPS1, CD63, ZEB1, CD81, GAPDH

Column: 41420_2025_2385_MOESM3_ESM.docx-1-Primer
Genes (29): FOS, CCL18, GNAI3, FOXC2, SNAI1, TRPS1, PAIP2, TWIST2, ARG1, CCL16, YWHAG, CDKN1B, IL10, CD163, MYLIP, TMCC1, TWIST1, GAPDH, SOX9, ESR1, SOX4, SUN2, SNAI2, ZEB2, PDCD10, ETS1, MRC1, ZEB1, IL6
